Source: Rummagene, which extracts columns of genes from supplementary tables. Genes are given as human symbols even where the study used another organism, and not in the table's order.

Genes (7): CPQ, ITGB1, EOGT, NDST1, TSPAN4, ITGA5, PIGK
Column: IANN_A_2558121_SM3462.xlsx-Table_S4-Supplementary_Table_S4_Seven_genes_associated_with_migrasome_summarized_from_the_literature; IANN_A_2558121_SM3462.xlsx-Table_S4-Unnamed_1

Genes (147): SLC2A6, TPM1, F8, CD302, KIF2C, DTL, NEK2, FAP, SCG5, NCOA4, AMOTL2, FZD4, PDE7B, TM6SF1, PBRM1, LUM, PLOD3, E2F7, SHROOM4, USO1, DLGAP5, TTYH3, PLCL2, SETMAR, SHE, MFAP4, SULF1, NCAPH, ECT2, HNMT, TEK, COL6A3, ABI3BP, HECW2, CENPI, KIF4A, EPDR1, UHRF1, PLEK2, KCTD6, NOX4, CCDC80, FZD2, RCSD1, MEF2C, OLFML2B, TPBG, SERPINE2, TPX2, PLAU, S1PR1, ASB8, RGS4, THY1, SLC26A2, FAM110B, COL12A1, CAV1, OAS3, MCM2, NID2, SOX17, DOCK9, SNX9, COL6A2, IL6ST, EBF1, PTGER4, ACADM, EXO1, ADAMTS2, RHOJ, MITF, CD34, C1QTNF3, CSPG4, SLC24A3, NNT, TOP2A, FEZ1, THBS2, FCGR3A, CNN1, COL5A2, COL3A1, ADAM8, RCN3, GREM1, LRIG1, DEPDC1B, ITGA11, RBMS3, KIF14, CYBRD1, P4HA1, CLSPN, DPT, COL14A1, LDB2, PRR11, UBL3, EMCN, APOLD1, MYCT1, CYP27B1, NRIP3, KLF9, ADAM33, F2RL2, APLN, EPHB2, PDPN, KIF26B, FOXD1, ADAM12, DCN, COL4A1, CD80, KIF3C, STX1A, VCAN, FSCN1, ZNF469, CXCL12, COL6A1, HJURP, FBXL17, CDCA8, ADORA1, PODN, PDE4B, CRY2, PCM1, ATAD2, MSC, COL5A3, COL1A1, AHNAK, PMEPA1, MICAL2, COL1A2, FN1, C1QTNF6, FBLN5, PTPRB, KIF18B, MAP3K1
Column: IANN_A_2558121_SM3462.xlsx-Table_S7-Supplementary_Table_S7_147_differentially_expressed_migrasome_and_tumor_microenvironment-related_genes_DE-mtmRGs_based_on_the_TCGA_database

Genes (20): P4HA1, PCM1, DPT, S1PR1, PLAU, EPHB2, TPM1, PTPRB, PRR11, FAP, FN1, C1QTNF6, FOXD1, MFAP4, EBF1, RGS4, SCG5, CAV1, SHE, CD34
Column: IANN_A_2558121_SM3462.xlsx-Table_S8-Supplementary_Table_S8_Results_of_univariate_Cox_regression_analyses_from_147_DE-mtmRGs

Genes (6): PLAU, RGS4, FN1, EBF1, P4HA1, PRR11
Column: IANN_A_2558121_SM3462.xlsx-Sheet9-Supplementary_Table_S9_Results_of_multivariate_Cox_regression_analysis_based_on_univariate_Cox_regression_analyses

Paper: PMC12424154
